Paper: PMC9173973 (part 2 of 2)
Source: Rummagene, which extracts columns of genes from supplementary tables. Genes are given as human symbols even where the study used another organism, and not in the table's order.

Column: 12885_2022_9690_MOESM3_ESM.xlsx-HCC-1806-JQ1_GSK2801
Genes (662): DNAJC6, H3C10, UNC5B, ABCG1, GRIP1, LAMP3, RHBDL3, KIF1A, ACER2, BSN, EPHA7, NUDT7, EPS8, CDKN1A, ADGRG5, C1orf226, CITED2, S1PR3, LRRC10B, H4C15, CBLB, CTH, SAMD4A, BMP6, PPP1R13B, ZC3H6, C14orf132, ABCD3, HES6, H2BC12L, TIGD3, CYP1A1, SLC40A1, TESK2, H6PD, MMP15, RTL5, MAK, GAS1, CHST1, H1-0, GNAO1, CHST2, GAREM1, CHST8, MTHFR, LRAT, PLCG2, SYNM, PARM1, CIRBP, PHYH, BMP8B, CXCL8, PGM2L1, EPHA10, ELAPOR2, MAPT, ARSA, P3H1, TBC1D9, MAGEA9, LEPR, ZC3H10, SLC22A17, PADI2, ADSS1, PRKAR2B, MYO1D, COL19A1, B3GALT1, AMN1, SERPINI1, H3C4, GRAMD2A, TRAPPC9, NR3C2, ACSF2, BEND6, GDE1, LARGE1, ITGA3, VASN, SLC2A13, ILDR1, TRAPPC6A, STXBP1, DHRS2, ACSL1, TEP1, FAM171B, CLDN3, SLC41A2, ABCC3, NR4A3, FGF18, ABAT, C2orf81, DNAH7, ISYNA1, MAFA, TM7SF2, ARHGAP4, CRYL1, SDC2, CCDC69, APLP1, CADM2, PPM1J, DNAAF8, BFSP1, ADARB2, SLC1A4, CDON, PCBP3, TPPP, H2BC21, GPR37, SLC6A17, JUND, USP11, SEMA6C, FAM222A, MPP7, SLC25A1, ALDH6A1, DOP1B, NUTM2D, ELOVL3, FIG4, ADGRB2, DGAT1, RET, F8, SLC47A1, PEG10, RPS6KA2, HTRA1, SAMHD1, UPK2, ACYP2, DACT3, DECR2, SLC66A3, ACR, ANGPTL6, TST, CYRIA, CYP2U1, DISP3, PLD1, CYP46A1, POU3F3, MANBA, OPLAH, FOXD1, SERINC5, PCYOX1L, H2BC5, MED12L, POLR2A, MGAT4A, PCYOX1, DLX2, EML1, SBK1, MYO18B, PCDH7, SIRT4, LYNX1, CA13, CLDN9, ATF7IP2, NRG2, ETFRF1, KCNS3, CKB, ATOSA, RALGAPA2, AGR2, ZNF80, FAM184A, NPNT, PEX39, NOS1AP, DLX3, IGFBPL1, SLC2A10, SPNS2, H4C11, TTLL1, ZSWIM6, ZNF76, STRADA, SLC17A7, EVI5L, HEXIM1, TENM3, RAB26, H3C2, ACADVL, SCN3B, FZD1, TTC12, PNRC1, SLC30A4, GABRP, P2RX4, H2AC25, CALCOCO1, DRC10, KSR2, SEMA5A, BASP1, PKIB, MAN1C1, H2AJ, TMPRSS15, PRKD1, PLCL1, EPHX2, ABCA7, CADM1, KIF5C, TARS3, PTPN6, RALGPS1, HOMEZ, TMEM255A, ENPP5, CDC14A, H4C14, KDM5B, H2BC26, TAX1BP3, ATP8A1, BICDL1, PBX1, TLN2, TJP3, KHDRBS3, TP53I3, KLHL22, MCAM, ENO4, PCDH10, ZER1, TMSB15A, HIVEP2, PTPRS, SLITRK3, TECPR2, VGLL3, FGFR2, PRKCB, PC, HSPA4L, PDE6D, CLU, ITGA11, RABGAP1, MAP2, SMIM14, CYFIP2, PROX1, GSTM3, C1QL1, OR2B6, SKIDA1, TRIM29, GLCCI1, RAB11FIP4, IQCN, GALNT12, MMP17, NANOS1, IQSEC2, TMEM169, GPC5, PPM1L, CRISPLD2, FBN1, H3C8, KCNC3, HPGD, ARSD, NEK9, CUL9, TTC3, SLAIN1, SIPA1L2, PDGFD, FOXC1, TMPRSS4, ENPP1, UST, LTBP1, PAG1, PIK3R3, NEBL, DNM3, H4C8, KRCC1, H4C9, TLL1, SPOCK3, ABTB2, H2AC19, OR56A3, EPHA4, PEX6, ZNF610, PCDH9, KCNK13, SESN3, CR2, NUDT11, PAIP2B, ID2, DNAJB2, CACNA2D2, ASRGL1, RBP4, SHISA2, BAIAP3, PLAGL1, TLL2, FOXRED2, EPM2AIP1, PCP4L1, PCSK1N, DGCR6, NPTXR, PALM2AKAP2, CTSV, AAMDC, H2AC11, TMEM86A, RFX3, ZNF333, TMEM151A, ALDH5A1, CA2, HPCAL4, LFNG, HOXD1, TSPAN33, LY75, RTL8C, ELF3, UNC5A, ZSWIM5, L1CAM, AK7, TRIM62, SYTL2, SLC27A2, TRIM36, ABHD18, EPHX1, INKA2, ADAM22, PDE2A, KIAA0513, CNFN, ARID5B, ARMH4, MMP11, RETREG1, FOCAD, ENDOD1, BCL2L11, GXYLT2, H4C12, MCRIP1, FAM234A, TINCR, CREG1, MAP1A, EPPK1, TRPC1, LAGE3, TMEM132B, GLIPR2, PIGH, JAK1, CEMIP2, OCEL1, SERPINB1, AHR, GLRB, GSN, SHC2, CCDC92, PLEKHB1, CAPN5, TSPAN13, FGFR3, ENPP4, ACTA2, DCXR, SPMAP2L, CEP68, MAPRE2, H2BC12, NATD1, SYT11, FERMT2, TDRKH, H2AC8, GATM, ZNF837, PPM1H, PCSK5, EGR1, COL5A3, SATB1, FOS, BRD2, CNNM4, MEGF6, ILDR2, FYN, N4BP2L1, AHNAK2, CBX5, KCNMB4, CXXC5, EML6, CCS, EEIG2, KLHL24, TPH2, ZFHX2, GLS2, ALDH4A1, H3C1, PGBD2, MAN1A1, MSR1, ACACB, GGT7, RECK, USP20, H1-2, PDLIM3, CPE, ESPN, EOMES, NEDD9, PIP5K1B, NSF, CLEC11A, DIXDC1, CCDC87, NRIP3, RASD2, RCOR2, CSMD2, H4C4, MEX3B, GNG7, CYP27A1, THSD7A, PTGER3, FAM161B, REEP1, ZSCAN23, RCBTB2, NEU1, NGFR, PLD3, PNPLA8, ZFYVE1, DOK4, MAGED4B, H2AC6, VWA5B2, ORAI3, PBXIP1, CDH23, ABCA5, TUBA1A, LYPD6, BTG1, SOWAHB, CA8, MXD4, RGL1, CNGA1, ZCCHC24, TAF12, ALDH1A3, IDH2, H2BC18, RNF128, SULT1A4, ADAMTS7, H4C16, RGMA, CDKL5, RCN3, PRKACB, RRM2B, C5, FEZ1, FA2H, BACE1, CROT, CLGN, H2BC11, UBE2D4, METTL25B, CDK5R2, NUTM2A, PNPLA2, ROPN1L, ZYG11B, TUFT1, HEY2, MAP1B, TKFC, POU3F1, CEBPA, UNC13B, RAB6B, HSD17B1, MYH14, ADGRV1, ATP6V1C2, DHRS12, MIDN, ASS1, FAM227B, ALAD, KRT8, TSPAN12, PTPN13, PIWIL4, HR, BMF, TMEM47, ZNF804A, SLC30A3, BMP8A, GLUL, ADPRHL1, BCL6, TMEM59L, HHLA1, GLCE, VIPR1, TENT5C, HCN2, SLFN5, TENT5A, NEO1, RUSF1, LZTS3, EDA, FGFR1, CD177, HID1, GDA, TSPYL2, DNAI3, SCGB3A2, ID1, NCAM1, LAMB2, MTFR1L, ATP1B2, MFAP3L, PCDH19, CEP19, WNT4, NKX6-1, INA, ATP2A3, NAGA, ALDH1L1, GRM4, LYRM9, SPPL2B, IGFBP2, ANGPTL4, TMEM45B, ID4, MYCL, GRIK2, ADIRF, ARHGAP26, ITPR1, H2AC13, MCF2L, SRD5A3, FNDC1, DNAI7, SORBS1, SCCPDH, HELZ2, SLC25A42, VASH1, CPEB4, DENND6B, DPYSL3, SFI1, H3C15, MATN2, ART5, SYT12, FOXO6, PKD2, NPY1R, TP53INP1, ITPR2, RSPH4A, QSOX1, ABLIM2, IDUA, BEX5, CABYR, RTN1, MNMIP1, ERICH5, RIMBP3C, DIRAS1, ABCA3, RIMBP3, H3C14, TP53INP2, MMP16, RADX, GLTPD2, EFR3B, HLA-DMB, H3C12, MYLIP, CEP85L, CTAGE4, PEAK1, ATP6V1B1, CYB5D2, H2BC9, ZDHHC11B, SSPN, EFNB2, REEP6, GSTM2, H2AC7, SAT1, HCFC1R1, KDM7A, TMEM175, ELOVL4, MINPP1, TMEM150C, ZKSCAN2, IFITM10, YPEL1, STOX1, CYP7B1

Column: 12885_2022_9690_MOESM3_ESM.xlsx-HCC-1806-Unnamed_5
Genes (736): GPR4, SHISA3, NEXN, ELMOD3, SPP1, SREK1IP1, CDKL2, SLC2A3, GBP3, EMP1, ESM1, SCARA3, SMARCAL1, MUSK, CYP2B6, SYNDIG1, TXNRD2, EEF1AKMT3, CDH5, BTN3A3, ZNF469, S100A2, ADAMTS1, TRIM16, ANXA3, CARD6, SYNE1, STING1, KRT16, FAM131C, DNAH5, CA9, ERAP2, IL22RA1, HOXD4, WDR74, SHH, BNIP1, GLT8D2, MSANTD3-TMEFF1, CALML4, MIX23, ARTN, KLF11, ALPL, S1PR2, KIAA1755, MYEOV, MYO7B, ADAM8, NFIC, TBX1, PPIL3, EFHD2, NLRP11, NRP1, WT1, TMEM200A, SOSTDC1, THBS1, PRELID3A, TMCO4, LCK, MOK, OAS2, SYT16, MLLT11, NMU, DBNDD2, KRT3, ZNF860, OASL, PON2, COL5A2, TNFSF18, TRIML2, PORCN, CSTA, GPM6A, SIK1, HAS2, RAPGEF4, CD109, MAB21L4, CYSRT1, CCDC9B, HSPB8, C1orf159, APOBEC3G, B3GNT7, GPNMB, VIT, ACP7, SIGLEC15, GPR87, CYP27C1, SRGN, IL1RN, SLC37A1, HS6ST2, TMPRSS13, FGFBP1, ZPLD1, ARL14EPL, DOK7, UPP1, AGMAT, STEAP1B, REN, TM4SF1, POU6F1, GJB3, TLR1, TYRO3, LY6K, GAL, FYB1, PARP10, WNT10B, LGALS1, KRT34, PCDHGA1, KCTD15, ITGB2, IFIT2, VANGL2, SIRPA, UPK3BL1, BDH2, AK5, NOTUM, KRT1, HK2, ETV4, STX10, RAPGEF3, DMTN, FBXL13, FLI1, HNMT, MT1X, PADI1, OAS1, ARHGAP25, CSNK2A3, PTPRB, CMPK2, IL37, SLC19A1, PCDHB6, GREM1, HEPHL1, TDRD3, OLR1, ANKRD13B, KLF6, EIF2D, ADAM19, IL33R, FST, PTN, E2F2, TLR6, ADGRE1, CLTRN, RIC3, DOCK10, ANKRD22, KCND1, ADGRF3, ADAMTS6, KRT14, ERP27, IL17RE, MVB12B, LIMS2, TLX1, LARS2, ANO7, RYR2, HOXD10, IQCJ-SCHIP1, RGCC, TIMP1, DIPK1B, GPRC5B, METAP1D, ZBTB12, MCPH1, CLPP, NUAK1, STEAP2, CSF1, CD37, MYRF, USP21, CPED1, DLG3, IRAK1, ZFP37, POLR3G, F12, RIN3, FAM171A1, ANKRD65, IL6R, BATF3, CFLAR, GSAP, C1orf116, TESMIN, TRANK1, LPAR1, PIWIL1, PANX2, TSPAN4, SLC25A43, RAB27A, HS3ST1, SMAGP, DEF6, BNC2, LAPTM5, TFPI, PTPA, IGF2, TRPM2, TRABD2A, MYH15, TRIL, CA11, PRRX2, ETS1, ARMC6, CCDC86, LIF, ITPKB, CDC42EP5, HSF2BP, CDKAL1, GNG4, SLCO1B3, MYC, TAGLN3, ALDH1B1, ADAMTS16, PLCXD3, SERPINB7, KRT23, MISO1, SH2D5, SYDE1, PPP1R14B, TYW3, FGF2, L3MBTL3, RAB3IL1, LRRC2, NCF2, ISG15, SERPINB2, RIN2, CLCA2, GOLGA7B, BTN3A2, GDF15, SLC9A8, CFAP251, LOX, INHBB, CDC42EP1, CTAGE8, KRT6A, EN2, WNT5B, RCHY1, SSTR5, APOL1, MTMR2, LRG1, ROBO3, ZMYND8, PTHLH, ANXA10, NDUFC1, ZNF512, CEACAM6, SPOCK1, ZBED2, SLC6A15, IL23A, TLR4, IFIT1, C1QTNF6, ZNF358, KRT78, SYK, RNF214, ANGPT1, SLC35G1, TRMT13, EMP3, TMEM71, ABCA10, MYPN, JAZF1, VSTM1, DNAH10, FMNL1, ELMO1, INSYN2B, KCNJ12, MRPL23, CERKL, DCLRE1A, MSI1, DDX60L, CALML5, TENM2, INHBA, HMGA2, NTAN1, AMZ1, MACROH2A2, GAREM2, TMEM52B, SERPINE1, KLK10, CEMIP, GALNT5, PDGFB, TNS1, NTM, ABLIM3, TNFRSF14, KYNU, PDPN, FUT3, ELFN2, P2RX5, GIMAP4, ALKBH8, TICAM2, MRPS15, RHBDL2, EVI2B, ECM1, PEAR1, ZNF630, TMEM184A, CCDC80, TMC5, IL1R2, PSMB8, MROH2B, PITPNM2, GRPR, VGLL1, LYPD3, TLR3, CCDC59, PHEX, SLC16A9, AMIGO2, ZNF32, GOLT1A, ABCC4, IFI44, DAGLA, GPSM3, ALPP, TMC8, DND1, CD69, MFAP5, HOPX, COMTD1, IKBKE, PIK3AP1, ADCY7, RAB29, FRMD3, HS3ST3A1, C2CD2, SPANXC, SYTL3, S100A3, NRROS, P2RY2, ODAD2, SLC12A8, DSG3, SORBS3, ANK2, ADORA1, MGAT5B, HHEX, COL27A1, ZNF219, SP140, IL15RA, TNC, PLXNA2, KRT81, GASK1B, DNAJC17, PCDHA13, APOL6, ALG14, PDZD2, PIGB, ANKRD2, SMYD5, ARHGAP24, AADAT, LTBP3, PARP3, JADE2, FRMD4A, BEND3, RGS7, NME6, ZNF532, HDAC9, MPP4, SCMH1, APBA2, POLR1H, AOX1, LSM5, ERAP1, COQ3, PLAC8, LTBP2, DGKG, IL27RA, GPR3, CISH, TGM2, RSAD2, KCNF1, SEMA3D, SLC38A5, TNFRSF8, SYNE3, VNN1, ALKBH3, TRIP6, NRG4, C1R, ZCCHC4, TRIM14, ADM2, HDGF, NGF, RUNX2, RTN4RL2, KRT5, ADRA1B, FAM156B, ACSS1, ZNF689, MDFI, NEK3, GPR39, OR8G5, IL7R, WNT2B, RBM24, HKDC1, LGALS9C, NALCN, ADAT2, SYT14, NDRG4, ITGBL1, SOX7, TMEM229B, MEX3A, MT1E, MKX, NEK11, MEAK7, KRTAP2-3, MTMR11, PCDH18, CD274, IFITM2, IGFBP5, CLMP, DMBX1, NAGS, PARP9, MAP3K10, NRG1, GLIPR1, NOG, SH3TC2, RAET1E, TAP2, FLT3LG, ANO1, PDK1, AADACL3, GALC, SFXN4, FAT2, FOXA2, NKX2-8, THBD, TGFB1I1, SLC6A9, PER3, COL13A1, TMEM40, BCAT1, BTN3A1, STEAP3, CIMIP2C, MSRA, RPS10-NUDT3, MMP9, ST6GALNAC5, AFG1L, MYT1, GPX2, KANK1, ADGRF4, TMPRSS11E, FAM204A, GTF3C6, PCBD1, CTSS, SERPINF2, PDCD1LG2, KCNH2, MZT2A, RIMBP2, CEACAM1, TFAP4, UBE2L6, MDFIC, MMACHC, TIMCC, OSCAR, PTX3, PLD6, CLCF1, DDX39A, RTN4IP1, HOXA11, DUS4L, MUC16, MSANTD3, TM4SF18, S1PR1, C3, DUSP2, MGLL, IPO8, RASSF2, PIK3IP1, BRIX1, ITGA4, SERPINB13, HYI, CCNA1, IFRD2, SLC20A1, IL1A, TMEM51, DUSP9, MMP3, KAT2A, GBP1, AMER1, SEMA4A, CSF2, GSDMC, PROCR, TRPV2, KCNJ15, POC1B-GALNT4, WNT3, CCN6, NOX4, ACSL5, LRRC38, MAGOHB, CAV1, ADRA1D, ROBO4, VEPH1, ZNF583, PRRT1, B4GALNT1, LRFN1, CHMP6, KRT17, FOSL1, HSD17B2, OAS3, PRSS23, FHAD1, UNC13D, TM4SF19, ERCC8, IL31RA, CLN3, PHACTR3, MRPL11, TACO1, SOCS2, LMO7, TOMM40L, RGS4, AGER, SIRPB1, CEACAM5, CFH, KCNMA1, SLC4A3, ZBTB2, KISS1, SLC7A2, IL12A, TRIB3, C16orf54, MB21D2, TMEM92, EDN1, ALDH1A1, CALD1, VEGFC, IL1B, MLKL, PEMT, PLAAT4, QRFPR, COL17A1, TNNT1, FCMR, HSD11B1, ABCC2, SH3RF2, HAPLN3, KIAA0040, SLC7A11, EPSTI1, KIFC3, IFIT3, UFC1, ZNF618, SEMA6B, MATK, CMTM7, RIMS1, CRYZ, SAMD10, TMEM94, GNB3, ADTRP, SLITRK5, ZDHHC2, AEN, NLRP3, ADRB2, ATAD3B, MRPL3, KHDC1L, MACC1, KLF7, IFITM1, TSEN15, GAR1, KCNQ5, KRT4, LAT2, RAET1L, CDKL1, FABP6, EGLN2, SERF1B, C7, SHISAL1, ALKBH4, PCDHB16, ADGRF1, NHLRC3, CLEC2B, LRFN4, RNASE7, SLC24A5, NAV3, ITGB6, PRAME, DFFB, JPH2, CYTH4, AXL, APOBEC3C, ANKRD1, SLX1B, FBXO4, TOX, RGS14, KLF2, SPTBN2, CASP1, LTB, CBR3, FJX1, COA6, PNPLA5, NFASC, PRDM13, KLK6, XDH, PIK3C2G, STEAP1, PALMD, NELFCD, C6, COL9A2, CACNG8, F3, TMEM156, RPS6KL1, ACP5, ANK1, CLDN11, APOL3, SAMD3, AKR1C2, NAGPA, CXCL10

Column: 12885_2022_9690_MOESM3_ESM.xlsx-SUM-159-JQ1
Genes (124): GDF11, NPIPA2, ABCA3, RASGRP1, L1CAM, CAMK4, RRAD, GAREM1, HTRA1, LAGE3, H3C14, PIGY, PNPLA2, DCXR, MAGEA9, FAM89B, VASH1, ENTREP1, TRNP1, H2AC6, BCL2L11, NBPF1, ARMH4, MAN1C1, FCGR1A, BSN, VAT1L, PNMA1, HMOX1, NANOS1, TRIM36, RASD2, GSN, SORBS1, H2AX, EEIG1, DGKQ, PLXNA3, SLC37A2, USP11, TBC1D3, SERPINE2, CDRT4, HCFC1R1, FAM13B, DHRS2, IDUA, PLCXD3, JUND, TUBB3, ACAP3, BAIAP3, H3C10, CAPN5, PEG10, EFR3B, YPEL1, H2BC5, AQP3, CRISPLD2, SESN3, AMIGO3, H2AC13, ID2, IZUMO4, NXN, NGFR, CARD9, MYO5A, RBM14-RBM4, TXNIP, TP53I3, TREM2, SCARA5, LZTS3, ENDOD1, PPM1E, H1-0, IRF7, SDC2, WNT9A, SEMA6C, KLF2, NQO1, POLN, H4C8, ARL4C, EPB41L5, KIF5C, FTH1, C1orf226, CD24, FYN, FAM161B, H2AC19, PLAT, DPYSL3, TNXB, TUBA1A, H4C14, STOX1, NDRG1, ABCA7, HES6, MT1E, FAM234A, GJA3, TXNRD1, ARRDC4, H2BC21, NAGK, NPTXR, TUFT1, CLU, H3C15, SAMHD1, DISP2, H4C15, VSIR, GPR146, F8A3, IGFBP2, MCRIP1, FAM222A

Column: 12885_2022_9690_MOESM3_ESM.xlsx-SUM-159-Unnamed_1
Genes (429): LOX, TMEM156, PRUNE2, NEXN, SLC6A9, CHAC1, TRIB3, SPOCD1, SCNN1G, VCAM1, ADCY7, DAAM2, DBNDD1, CHRM3, OAS2, EVI2A, ABCA13, GSTM1, GALNT15, CATSPER1, FMO2, RUNX2, CISH, ZBTB12, RXFP1, GALNT5, MILR1, F2RL2, OLAH, GRAMD1B, PRRX1, COL3A1, SERPINB3, TP63, COL16A1, SOST, ZNF467, PRR33, ERAP2, ACSL5, RASSF9, TMEM144, INSYN2B, CA11, ZNF32, OLFML3, GYPC, CDH10, MBNL3, HDAC9, ST18, IFI44L, DBNDD2, HPD, ANKRD22, PLAAT4, ACTL8, GALC, GYG2, SELENOP, GABRG1, CFH, GSDMC, NAV3, CDC42BPG, KCNB1, MGP, HAS2, POSTN, PHC1, KLRC2, CNR1, RASA4B, CD14, POU6F1, BNC2, CDH6, LRFN1, CD36, ABCA9, PTGER4, SEMA6B, BEST3, PDE4B, MYPN, PATJ, CBS, FLRT1, KYAT1, PLIN4, ITGA10, CP, XKRX, GBP3, MEF2B, TNFSF13, ANGPT1, PLPP2, PTPN22, PDE4D, SLC7A7, TRIB2, HNF4G, SERPINF2, FBXO39, SEMA3A, PHF11, TOX, MUC19, CCDC9B, MUC5AC, ANK1, FSIP2, FBLIM1, ADAMTS9, LAMA2, PIR, APOBEC3C, LRRK2, XDH, TLR2, CKMT1A, UNC13A, OASL, APOBEC3F, IL1RAPL2, NUPR1, PRSS12, ABI3BP, SERPINF1, AIM2, TNFRSF21, CYTIP, IFI44, SPATA17, EDN1, SLC38A4, IL27RA, GASK1B, XAF1, SLC14A1, RASA4, SUSD2, PODNL1, SLC2A9, KLF17, PDGFB, EYA4, NME4, RXFP2, ABCA10, CMKLR1, ALDH3A1, AMY2B, AMY1C, APOC1, AOX1, TIGD7, JPH2, TNS4, SLC44A5, ZNF366, PTCHD4, CDK15, ZNF385B, UNC13D, DIO2, ADM2, IL31RA, ANKRD34A, F2RL3, CASP1, ANK2, RGS4, TLR3, TGFB2, C1S, SERPINA1, MMACHC, TMEM184A, PTPRB, EVI2B, ROBO3, TNNT1, FABP6, SULF1, DEF6, MUC13, NOTUM, PDGFRB, ZNF618, PGF, SLC1A7, CC2D2A, TCN2, DMRT1, APOBEC3B, ISLR, MLKL, NLRP1, SNAP25, KRT19, IFIH1, SLC27A3, ETV4, KLRK1, SERPINA3, TDO2, PDGFRA, SSC5D, SRRM3, TSPAN8, SIRPB1, PTPRC, HPGD, PHEX, IL18R1, SLAMF8, SCG5, GGT5, SPP1, STAP2, BEAN1, CFI, THBD, GTF3C6, MOB3B, P2RX1, CDKL1, ICAM1, ITGB2, CXCL8, ZXDB, COL21A1, RELN, PRTN3, MYRF, GATD3, BHLHE41, BTN3A2, SEMA3E, FAM167A, GPR87, THBS1, TFAP2B, ZNF532, LYPD6B, ITPKB, GCNT1, SPRY1, PCSK9, TACSTD2, MYOZ2, GBP1, KIAA0040, KRT23, RASGEF1B, GPM6A, CIDEC, DEPP1, SLC16A7, LAPTM5, CUBN, ARSL, SYN2, RASSF5, PTPRR, IKBKE, CYP19A1, LGALS12, TNFRSF10C, UGT1A6, TET1, MLXIPL, SLCO1A2, COL9A3, CPLX1, ZG16B, EXPH5, DDX60, SOCS2, INPP5J, PPARGC1A, PIERCE2, ZNF692, TSPAN18, NPAS3, PDE1C, EFNB3, B4GALNT2, CA9, DLG3, ABCA6, ZMYND8, ELF3, GSAP, AOC3, MEFV, HSD3B7, TNFRSF14, CSF3, ACP3, IL33R, PIK3AP1, PPEF1, MDFI, ENKUR, LTBP2, TM4SF19, MOCOS, P2RY8, INSC, SRGN, CTNNA3, ZFP37, GPR162, GRAMD1C, TM4SF1, NRG4, PTPRQ, GOLGA8M, OAS3, TFCP2L1, KCNQ3, PLEKHF1, TESMIN, ATP1A2, SORBS2, RIN3, CARD11, TENM2, PIGB, PDZK1IP1, TNIP3, TICAM2, TRANK1, LOXL3, EYS, POC1B-GALNT4, IL7R, FIBIN, C4A, AGER, IFITM1, ACKR1, LSP1, APOBEC3G, FLT3LG, CDH19, MORN4, DMBT1, ATP6V0D2, PTN, ELN, LPAR1, CRISP3, MATN3, DLG4, CCDC80, CCN4, FOXA2, C1QTNF1, SH2D5, DCHS1, CHI3L1, PRG4, PCOLCE, CDH3, COL28A1, KIR2DL4, RTN4RL2, RAET1E, F2RL1, ABCA8, LRRTM3, E2F8, SULT1B1, NPR1, HRCT1, PKP3, HR, TLR1, DCN, ABCC9, TRPV2, LRG1, ADAP1, SULT1A3, DGKG, SNCG, CRADD, STXBP2, UGT2B7, EDNRA, CRLF2, MAPK3, CORO7-PAM16, IL6R, ECM1, SLC16A6, XKR3, PLEKHA4, ARHGEF16, RESF1, UBA7, TNFSF12, DNAJC22, CD83, CTPS2, FMO3, AZGP1, WNT10B, HHIP, MGAT5B, ACADL, AP1M2, TBC1D3I, C1R, PDZD2, SULT1E1, GAL, ANKRD30A, SLITRK6, LY6K, FBXL13, KREMEN2, PER3, TCF4, IGFBP4

Column: 12885_2022_9690_MOESM3_ESM.xlsx-SUM-159-GSK2801
Genes (27): PRG4, CDRT4, PPAN-P2RY11, CREB3L3, RIMBP3C, CD36, UGT1A7, SULT1A4, ANGPTL4, PLIN1, C4B_2, MGAT3, GAGE12J, H4C14, DEFB1, SCARA5, UGT1A6, ADGRG1, C22orf23, FABP4, TRIM6-TRIM34, PIGY, AQP3, GPR146, TNFSF12-TNFSF13, GNAT3, AOC3

Column: 12885_2022_9690_MOESM3_ESM.xlsx-SUM-159-JQ1_GSK2801
Genes (384): TMEM150A, MT-ND6, RTL5, UNC5B, PODXL, ID1, ADCY1, GDAP1, TST, TPRN, NPIPA2, ANTKMT, TRIM36, BBLN, DNAJC6, CARNS1, HELZ2, SLC25A45, POLR2A, NQO1, EDA, KRT14, APLP2, ROGDI, EEPD1, RALGPS1, PIK3R3, SLC2A13, SPDYE6, ENO2, MIB2, TXNRD1, CNFN, TARS3, DAAM1, GRK5, LFNG, VAT1, GRIK2, EPB41L5, ABCA3, DGAT1, SDC2, JUND, FOS, GFPT2, IDUA, G6PD, NKX3-1, TXNIP, ZC3H10, CD55, SERPINI1, EFR3B, H1-0, CDRT4, GDPD5, TMEM86A, CILP2, FBXO24, LAMB2, NBPF1, IGSF23, GPRIN1, PPM1J, MGAT3, IZUMO4, GPR146, DHRS12, HEXIM1, STC1, PEPD, PPM1L, TBC1D8, MAN1C1, NEU1, NGFR, DEFB1, BRD2, PCBP3, FGFR3, CIRBP, REEP6, NRG2, TMEM178B, TLDC2, TREM1, SYN1, ENTREP1, SQSTM1, EFNA3, EPHB3, HMOX1, CD24, IGFBP2, BCL2L11, SLN, SLC35F3, SHISA2, POLE4, PI3, SULT1A4, TTC3, TREM2, FYN, CTNNBIP1, DHRS2, H3C14, PLCXD3, RGPD5, TENT5C, MAK, TM7SF2, H4C14, EXOC6B, PLK3, UBE2D4, TMEM132B, BAMBI, SPACDR, GPS2, HSPA12A, WNT4, H3C10, NECTIN1, SPRYD3, ENDOD1, MMP15, TMOD1, H2AC6, PCDH1, RHBDL1, CYP2U1, APBB1, DYSF, GJA3, SEMA7A, HCN2, AKR1C1, NANOS1, APLP1, ABCC10, PIP5KL1, DISP2, CLU, FGD6, DGAT2, GAREM1, PTGS1, SESN3, STOX1, LTBP1, RAET1G, SPATA2L, H2AC19, L1CAM, TFPI2, MAP1A, SCARA5, ANGPTL6, OTUD7A, SLC9A3, SLC5A2, CALM1, CADM1, MYZAP, RHBDL3, CCDC78, SIRT2, S100A9, FCGR1A, BSCL2, THEMIS2, H3C15, KIF5C, TMEM132A, SERPINE2, RASGRP1, AREG, CREB3L3, RETSAT, TSPAN12, RHOF, CEACAM1, ADCK5, STIM2, DLX2, H1-2, LGMN, SPIRE2, FAM161B, H2BC21, TLE4, TMEM191C, ACAP3, VSIR, PCYOX1, DOP1B, SLC7A8, CD7, SLC37A2, PPM1E, GABRQ, ARRDC4, MT-ND5, VASN, AQP7, SAMHD1, EML6, DPYSL3, ENOX1, EEIG1, YPEL1, NOS1AP, PNPLA2, B3GAT3, NXN, ALAS1, HCFC1R1, MTHFR, CAPN5, CSNK2B, CCNYL1, SLC17A7, CHST11, AGTPBP1, SRGAP3, ACADVL, H4C8, FAM13B, SLC41A2, ADGRB2, TNXB, ESAM, FLNC, NDRG1, AQP3, SNPH, FGFR1, DISP3, PYGB, KLF2, SRD5A1, ENTPD5, FTL, MAFA, HHLA1, FAM234A, MYO1D, CDR2L, SIRT4, FABP4, SLC22A17, GXYLT2, ANGPTL4, ZER1, TP53I3, MCRIP1, TTYH2, TUBA1A, PNMA1, TTC16, PTGES, PINK1, HES6, CYP4F12, PEG10, KCTD13, FGL2, NR4A3, LRPAP1, CYRIA, ADGRG1, ID2, SEMA3G, NMNAT2, CRISPLD2, HSD3B1, WNT9A, GPRASP2, KLHL7, TLN2, MARCKSL1, PLPPR2, ELOVL4, CYP1A1, SERINC5, MAGEA9, H2AC13, POLN, QSOX1, KCNK13, ELOVL3, NEO1, TPPP, BDKRB1, H2BC18, SEMA6C, RABIF, GPX4, FNBP1, TMCC2, PPP1R12C, NPTXR, FAM89B, TAX1BP3, CADM2, RRAD, PRG4, FAM222A, SLC25A1, SERINC2, DECR2, SOX9, TBC1D3, ATF3, USP11, C1orf226, TSPAN33, MMP17, IL11RA, HTRA1, GDF11, LRRC73, ADAMTS15, TUBB3, PLXNA3, TIMP1, CCRL2, CARD9, TLCD1, ZNF497, ABLIM2, RHBDD2, BAIAP3, S100P, ARHGEF3, TMEM59L, RIMBP3C, ZSWIM6, SLPI, CNNM4, H2BC5, ARHGAP39, GPR153, ABCA7, ST20-MTHFS, VAT1L, BSN, ROPN1L, HSPA1A, CEMIP, GLIPR2, TRNP1, PITPNC1, TIGD3, NAGK, DCXR, POU3F2, DACT3, H4C15, DGKQ, TUFT1, ARMH4, ARL4C, MTUS1, XIRP1, FOXRED2, FRMD5, H2AC11, IFITM10, PRDX1, LZTS3, FTH1, VASH1, RCAN2, CORO7-PAM16, SORBS1, CDKN2D, RASD2, PLAT, COL5A3, LAGE3, IRF7

Column: 12885_2022_9690_MOESM3_ESM.xlsx-SUM-159-Unnamed_5
Genes (636): NRG1, NUP210, DBNDD2, EDN1, RXFP1, ADAP1, IFI44, TCF4, GAL, POU6F1, IFITM2, PRX, ANKRD22, MOK, SPATA17, SLC5A8, DMRT1, SOCS2, CASP10, CCN4, BTN3A2, CDH10, SAMSN1, NAV3, PTBP2, PMFBP1, UGT2B7, PDE1C, MDFI, ETNK2, FRMD4A, MZT2A, CD180, TRPV4, ZXDB, PLEKHG2, NFATC4, F2RL3, PDE4B, ZNF883, SLAMF8, TNFRSF21, CLN3, MMP14, MUC13, SYN2, INAVA, TMEM144, ZNF366, HPGD, GSAP, SYTL1, ZNF385D, TEF, SLC18B1, PDGFC, PODNL1, TCN2, TMEM156, DUSP16, CFHR3, RESF1, NRG4, FGF12, ACTL8, SRRM3, PBX2, COQ3, DLG4, S100A2, ENPP2, PIK3AP1, RAD51D, LPAR6, AZGP1, DUS4L, MATN3, SOST, BEST2, SELENOP, APOBEC3B, ANXA8L1, GLI1, PTPN22, AOX1, PHEX, GRTP1, PCOLCE, EYS, CPLX1, GLIPR1, TFAP2B, CDK15, ZNF300, AMY1C, PRRT1, FDXACB1, HOXA4, IL20RB, LOXL3, TOX, PLEKHG4, CMKLR1, ABCA13, IL7R, FBXO6, GPR87, C1S, KCNB1, ZNF467, PLCB1, GFRA1, SYNE1, SLC7A11, ACP3, DCHS1, ADAMTS9, ATF4, KIAA0040, TOMM40L, SLC1A3, GP1BB, IL33R, ABCA9, ARHGDIB, MUC3A, KIR2DL4, DCN, SLC16A6, LGALS12, CD83, LAMA2, MPZL3, DFFB, MAGOHB, HAS2, ACADL, PPARGC1A, BAIAP2L2, MOB3B, ZNF385B, IL1R2, MUC19, TFPI, AGBL5, FLT3LG, TNFRSF14, TESMIN, KLF17, EVA1A, TMEM184A, UFC1, SERPINF2, JADE2, LAPTM5, SUSD2, COMTD1, TBL1XR1, IFI44L, TSPAN8, ZFP37, PTPRR, ZNF546, IL1RAPL2, ZBED1, EVI2A, BATF3, THBS1, KRT5, BTN3A3, SCG5, IL18R1, LACC1, AP1M2, DDX60, RNF214, PDGFB, CAV1, COA6, CFI, LY6K, MEFV, SERPINA1, CNTRL, RAB40A, SLC7A7, FAM180A, COL3A1, ACKR1, TDO2, PKN3, ZNF32, SLITRK6, ABCA12, ABCA8, TNS4, ANGPTL1, HOGA1, CEMP1, MILR1, MYL9, IKZF4, PDGFRA, GPX8, LNX1, SH3YL1, MTMR11, DNAJC17, DEPP1, SPRY1, CUBN, CRADD, TET1, TRIB2, SRPX2, CARD11, TM4SF18, ZG16B, UNC13D, INSYN2B, IGFBP4, PHF11, FBLN5, B4GALNT2, HDAC9, KLRK1, WNT2B, LPAR1, ATP1A2, GYG2, LRG1, ABCA6, SLC38A4, NEURL1B, ABI3BP, CD36, MLKL, ANK2, ECM1, LOX, UBXN8, PARP10, ARHGEF16, RXFP2, COL9A3, CCBE1, GYPC, SPOCD1, HNF4G, BEAN1, FBLIM1, KCNIP3, KCNH2, PRDM8, CHD3, SUPT3H, SVEP1, PRUNE2, PIGO, PKP3, MZT2B, NPAS3, NLRP1, TMCO4, RBMS3, OLAH, FABP6, TDRD9, BTN3A1, NPY2R, PRORP, DNAH11, CA11, PRR33, GRAP2, PRSS12, SULT1E1, SLC15A3, HR, GCNT1, ITGB2, EFNB3, COL16A1, CDKL1, PEF1, GABPB2, LTBP2, RASSF9, ADGRG6, ELMOD3, PCBD1, ARHGEF25, KYAT1, MRO, SLC2A9, EPHA3, SULT1B1, PDZD2, TLR1, APOBEC3F, BHLHE41, TENM2, PXYLP1, PDGFRB, PTGDS, ADORA2B, DENND1B, CC2D2A, KCNT2, EDNRA, CTSO, PPP1R3B, PDLIM2, DUSP10, UNC13C, CATSPER1, CCDC80, CNTNAP2, GLT8D2, DMBT1, RIPOR2, KDR, CTTNBP2, RASA4, RUNX2, ALKBH8, IFIH1, POC1B-GALNT4, LRFN1, ACSL5, BEST3, CCDC191, OLFML3, KREMEN2, HPD, KIR2DL2, PRRX1, ZMYND8, KLRC2, COLGALT2, ALDH3A1, IRS1, IKBKE, XDH, PER3, MYRF, TRIP6, PCDHB5, DGKG, KCNQ3, PPIL1, CFAP47, CSF3, TLR3, NEGR1, STAC2, SLC27A3, METAP1D, ZNF618, FAM167A, RAC3, ITPKB, TNFSF12, KRT222, RBMXL1, TACSTD2, PDE6A, GPM6A, TG, KIR2DL1, IL31RA, MORN4, LYPD1, SPMIP4, IL27RA, TFCP2L1, ZFHX4, GPR158, DCLRE1A, KDM4D, ROBO3, PCDHGA10, ADAM21, APOBEC3G, GABRG1, GBP1, SLCO1A2, PRR16, AS3MT, SLC1A7, SPA17, CXCL2, PLPP3, SNTB1, SCN1A, IL6R, FMO3, TMEM63C, TMEM67, TDRD3, FSIP2, ITGA10, FAM156B, ELN, FIBIN, MEF2B, TLR2, SORBS2, ANTXR2, ANK1, NEK3, TSC22D3, FAT4, EMP3, PTCHD4, AFG1L, SH3BP1, F2RL1, SERPINA3, CHI3L1, FOXA2, MMACHC, MAPK3, GSDMC, DEF6, TNNT1, NPR1, PHC1, COL28A1, SEMA6B, TMEM204, PTN, APOBEC3C, CYTIP, HDDC3, LSP1, EVI2B, COL21A1, TRANK1, PLEKHF1, GSTM4, CARD6, EXD2, SCNN1G, IFITM1, PTPRB, SH2D5, EYA1, THBD, NUPR1, PLPP2, TRPV2, CLEC3B, ADAMTS20, CCDC102B, NEXN, PCSK9, JPH2, ANKRD34A, CNRIP1, PTGER4, GSTM1, CP, DDR2, SDC1, SPP1, SHLD1, TRIM34, TNFRSF10C, NR1H3, XKRX, SLC22A5, ODAD3, GALNT14, MRPL23, GALNT15, FMO2, ANGPT1, SLC14A1, PDZK1IP1, F2RL2, ALG14, ANKRD30A, GGT5, AIF1L, GRIN2D, MLIP, ARSL, RASSF4, ARL13A, BIRC3, ERAP2, CIDEC, DIO2, TMEM130, PSMB8, MAMDC2, SERPINA5, SEMA3A, UNC13A, TPRG1, TBC1D3I, NEBL, CYP4B1, GMFG, DNAH5, GBP3, OAS2, CKAP4, APOC1, ANXA8, MVB12B, CYP19A1, ZNF689, ROS1, SPOCK1, TNIP3, RIN3, SENP7, PEMT, CILK1, MTHFD1L, SHISAL1, CBS, TSPAN1, MBNL3, PRTN3, KIR2DL3, DBNDD1, ABCA10, HKDC1, CRLF2, MGP, CA9, THSD4, ADAT2, PADI1, TSPAN4, SLC16A7, MISO1, TIGD7, PTPRC, TPD52L1, ZBTB12, UBA7, PATJ, C1R, SYT8, PPEF1, CHRM3, AMY2B, CD109, CDH19, KLRC3, ENKUR, FBXL13, NOTUM, CDC42BPG, DUSP19, CTNNA3, ATP6V0D2, DAAM2, TLR6, HFE, PLEKHA4, DNAJC22, RAET1E, TBX18, COL1A1, DLG3, MYPN, CISH, ALPK2, PIGB, STAP2, HHIP, FIGN, ACY1, CRISP3, ADCY7, TNS3, CTPS2, NMI, OAS3, TGFB2, XKR3, RANBP3L, SYT1, GRAMD1C, CASP1, BNC2, SORBS3, C4A, MGAT5B, GALNT5, TM4SF1, AIM2, ST18, ELFN2, SNCG, CPED1, TNFSF13, LRRK2, ZNF532, RELN, INSC, HSD3B7, CFH, C1orf115, TP63, PCDHGA2, AADAT, PARP9, MYOZ2, FGF14, PTPRQ, RRM2, GFI1, TRIB3, VCAM1, LRRTM3, FCGR2A, MOCOS, SERPINF1, GASK1B, SEMA3E, LRFN4, ISLR, ATP8B3, TRIM14, PAPPA, NTPCR, HRCT1, EYA4, LHX8, TNS2
